Paper: PMC7677369
Source: Rummagene, which extracts columns of genes from supplementary tables. Genes are given as human symbols even where the study used another organism, and not in the table's order.

Column: 41389_2020_286_MOESM6_ESM.docx-1-Gene
Caption: Legends to Supplementary Figures and Tables
Genes (9): AHR, GAPDH, ACTB, MMP9, CYP1A1, ATF4, ASNS, MMP24, HPRT1
